Paper: PMC12013874
Gene lists read by software from the paper's tables and supplementary files (Rummagene). Names were converted to human gene symbols, whatever the organism studied; row order is not kept.

Column: pgen.1011599.s011.xlsx-Table_B-Supplementary_Table_B_Genes_related_to_PC1-TCR
Genes (355): ABCA1 ABHD17C ABTB2 ACOD1 ACP2 ADA ADAMDEC1 ADGRE1 ADIRF ADM AIM2 AK4 ANKRD1 ANKRD22 ANKRD33B ANKRD34B APOBEC3A APOL4 AQP9 ARNT2 ASGR2 ATF3 ATF5 ATOX1 BATF2 BATF3 BCL2A1 BCL2L14 BMAL2 BNIP5 BYSL C1QA C1QB C1QC C3 C3AR1 CALHM6 CAMP CAPG CASP5 CCL1 CCL13 CCL18 CCL19 CCL2 CCL20 CCL22 CCL23 CCL3 CCL3L3 CCL4 CCL4L2 CCL7 CCL8 CCM2L CCR2 CCR3 CCRL2 CD101 CD274 CD300E CD38 CD40 CD80 CD83 CD93 CDA CDKN1A CEMIP CH25H CHI3L1 CHI3L2 CISH CKB CLEC10A CLEC4D CLEC4E CLEC6A CLIC4 CMPK2 CMTM2 COL13A1 COXFA4L3 CPM CPVL CREB5 CRISP3 CSF3 CSF3R CTSL CXCL1 CXCL10 CXCL11 CXCL12 CXCL13 CXCL2 CXCL3 CXCL9 CXCR1 CXCR2 CYP1A1 CYP27B1 CYP4F3 DEFA4 DEFB1 DHX58 DNAAF1 DOCK4 DPEP2 DRAM1 DUSP4 DUSP5 EBI3 EDN1 EMP1 ENPP2 EPOP EPSTI1 ETV3L ETV5 ETV7 F3 FABP4 FAM20A FAP FCER1A FCGR1A FCN1 FFAR2 FGFBP2 FLT1 FN1 FOS FRMD3 FSCN1 FUCA1 G0S2 GBP1 GBP4 GBP5 GBP6 GBP7 GCH1 GGT5 GJB2 GK GPR34 GPR42 GPR84 GSDME GZMB HAL HCAR2 HCAR3 HERC5 HERC6 HESX1 HPN HSD11B1 ICAM1 IDO1 IDO2 IFI27 IFI35 IFI44 IFI44L IFI6 IFIH1 IFIT1 IFIT2 IFIT3 IFIT5 IFITM1 IFITM3 IFNG IL10 IL12B IL15RA IL1A IL1B IL1RN IL22 IL26 IL27 IL2RA IL36G IL4I1 IL6 INHBA IRAG1 IRAK2 IRF7 ISG15 ITGB8 JAG1 KCNJ10 KCNJ2 KLF5 KRT72 LAD1 LAG3 LAMB3 LAMP3 LAP3 LHFPL2 LILRB4 LIMK2 LRRC32 LY6E LYVE1 MAFF MANSC1 MAP1LC3A MARCKS MARCO MCTP1 MET MFSD2A MGAM MGLL MME MMP14 MNDA MS4A4A MS4A6A MSC MT1E MT1F MT1G MT1H MT1M MT1X MT2A MTHFD1L MUCL1 MX1 MX2 MYBPH MYOF NAV3 NBN NECTIN2 NEURL3 NFKBIA NHS NLRP12 NME1 NR1H3 NR4A3 NRG1 NRP2 OAS1 OAS2 OAS3 OASL ORM1 ORM2 OTOF P2RX7 P2RY14 PARP9 PDCD1LG2 PDGFRL PDK4 PI3 PID1 PLA2G7 PLAU PLSCR1 PLXDC2 PPIF PRLR PROK2 PSME2 PTX3 PYCR1 RASGEF1B RBP7 RGL1 RGS16 RGS2 RIN2 RNASE1 RNASE6 RNF144B RSAD2 RTP4 SAMD4A SAMD9L SCG3 SCIN SCN1B SDC4 SECTM1 SELENOP SEMA6A SEMA6B SERPING1 SGPP2 SH3PXD2B SIGLEC1 SIGLEC14 SLAMF7 SLAMF8 SLC1A2 SLC1A3 SLC39A8 SLC41A2 SLC43A3 SLC7A5 SLCO4A1 SLPI SMCO4 SNX10 SOCS1 SOCS3 SPATS2L SPHK1 SPINK1 SRC SSTR2 STAB1 STAT1 STEAP1B SULF2 TCFL5 TFEC TFPI2 TGFBI THBD THBS1 TIFA TIFAB TMEM176B TNF TNFAIP6 TNFRSF10C TNFRSF18 TNFRSF9 TNFSF10 TNFSF13B TNFSF15 TNIP3 TRIP10 TXN TYMS USP18 VCAN VSIG4 WARS1 WNT5B XAF1 ZC3H12A ZC3H12C ZNF503

Column: pgen.1011599.s011.xlsx-Table_B-Unnamed_1
Genes (355): ABCA1 ABHD17C ABTB2 ACOD1 ACP2 ADA ADAMDEC1 ADGRE1 ADIRF ADM AIM2 AK4 ANKRD1 ANKRD22 ANKRD33B ANKRD34B APOBEC3A APOL4 AQP9 ARNT2 ASGR2 ATF3 ATF5 ATOX1 BATF2 BATF3 BCL2A1 BCL2L14 BMAL2 BNIP5 BYSL C1QA C1QB C1QC C3 C3AR1 CALHM6 CAMP CAPG CASP5 CCL1 CCL13 CCL18 CCL19 CCL2 CCL20 CCL22 CCL23 CCL3 CCL3L1 CCL4 CCL4L2 CCL7 CCL8 CCM2L CCR2 CCR3 CCRL2 CD101 CD274 CD300E CD38 CD40 CD80 CD83 CD93 CDA CDKN1A CEMIP CH25H CHI3L1 CHI3L2 CISH CKB CLEC10A CLEC4D CLEC4E CLEC6A CLIC4 CMPK2 CMTM2 COL13A1 COXFA4L3 CPM CPVL CREB5 CRISP3 CSF3 CSF3R CTSL CXCL1 CXCL10 CXCL11 CXCL12 CXCL13 CXCL2 CXCL3 CXCL9 CXCR1 CXCR2 CYP1A1 CYP27B1 CYP4F3 DEFA4 DEFB1 DHX58 DNAAF1 DOCK4 DPEP2 DRAM1 DUSP4 DUSP5 EBI3 EDN1 EMP1 ENPP2 EPOP EPSTI1 ETV3L ETV5 ETV7 F3 FABP4 FAM20A FAP FCER1A FCGR1A FCN1 FFAR2 FGFBP2 FLT1 FN1 FOS FRMD3 FSCN1 FUCA1 G0S2 GBP1 GBP4 GBP5 GBP6 GBP7 GCH1 GGT5 GJB2 GK GPR34 GPR42 GPR84 GSDME GZMB HAL HCAR2 HCAR3 HERC5 HERC6 HESX1 HPN HSD11B1 ICAM1 IDO1 IDO2 IFI27 IFI35 IFI44 IFI44L IFI6 IFIH1 IFIT1 IFIT2 IFIT3 IFIT5 IFITM1 IFITM3 IFNG IL10 IL12B IL15RA IL1A IL1B IL1RN IL22 IL26 IL27 IL2RA IL36G IL4I1 IL6 INHBA IRAG1 IRAK2 IRF7 ISG15 ITGB8 JAG1 KCNJ10 KCNJ2 KLF5 KRT72 LAD1 LAG3 LAMB3 LAMP3 LAP3 LHFPL2 LILRB4 LIMK2 LRRC32 LY6E LYVE1 MAFF MANSC1 MAP1LC3A MARCKS MARCO MCTP1 MET MFSD2A MGAM MGLL MME MMP14 MNDA MS4A4A MS4A6A MSC MT1E MT1F MT1G MT1H MT1M MT1X MT2A MTHFD1L MUCL1 MX1 MX2 MYBPH MYOF NAV3 NBN NECTIN2 NEURL3 NFKBIA NHS NLRP12 NME1 NR1H3 NR4A3 NRG1 NRP2 OAS2 OAS3 OASL ORM1 ORM2 OTOF P2RX7 P2RY14 PARP9 PDCD1LG2 PDGFRL PDK4 PI3 PID1 PLA2G7 PLAU PLSCR1 PLXDC2 PPIF PRLR PROK2 PSME2 PTX3 PYCR1 RASGEF1B RBP7 RGL1 RGS16 RGS2 RIN2 RNASE1 RNASE6 RNF144B RSAD2 RTP4 SAMD4A SAMD9L SCG3 SCIN SCN1B SDC4 SECTM1 SELENOP SEMA6A SEMA6B SERPING1 SGPP2 SH3PXD2B SIGLEC1 SIGLEC14 SLAMF7 SLAMF8 SLC1A2 SLC1A3 SLC39A8 SLC41A2 SLC43A3 SLC7A5 SLCO4A1 SLPI SMCO4 SNX10 SOCS1 SOCS3 SOD2 SPATS2L SPHK1 SPINK1 SRC SSTR2 STAB1 STAT1 STEAP1B SULF2 TCFL5 TFEC TFPI2 TGFBI THBD THBS1 TIFA TIFAB TMEM176B TNF TNFAIP6 TNFRSF10C TNFRSF18 TNFRSF9 TNFSF10 TNFSF13B TNFSF15 TNIP3 TRIP10 TXN TYMS USP18 VCAN VSIG4 WARS1 WNT5B XAF1 ZC3H12A ZC3H12C ZNF503

Column: pgen.1011599.s011.xlsx-Table_E-Supplementary_Table_E_eGenes_assigned_to_two_or_more_cRMs
Genes (1220): A4GALT AASDH ABCC4 ABHD13 ABHD17C ABHD6 ABRACL ABRAXAS1 ACAP1 ACAT1 ACAT2 ACOT2 ACP6 ACTR1B ACTR3 ACYP2 ADAM10 ADAM15 ADAMTS1 ADD2 ADGRE1 ADGRG3 ADHFE1 ADO ADPGK ADPRH ADTRP AFAP1 AFF3 AFG2A AGAP4 AGBL4 AGMO AIF1L AIG1 AK1 AK9 AKAP10 AKIRIN1 ALAS1 ALDH9A1 ALG10B ALG1L2 ALOX5AP ALPK2 ALS2 AMPD3 ANGPTL6 ANKLE1 ANKLE2 ANKRD1 ANKRD16 ANKRD18B ANKRD26 ANKRD36C ANKRD55 ANP32E ANXA2R ANXA3 ANXA5 AOPEP AP1S3 AP3B1 AP3S1 AP5B1 APOBEC3H APOL4 APPL2 APRT ARHGAP11A ARHGAP21 ARHGAP27 ARHGAP5 ARHGEF40 ARK2N ARL17A ARRDC5 ARSA ARSG ASB15 ASCC1 ASNSD1 ATAD2B ATF4 ATF6 ATG10 ATP10A ATP13A1 ATP1B1 ATP1B2 ATP5IF1 ATP5MC3 ATP5MJ ATP6V1E2 ATP8B2 ATXN1 ATXN3 B3GNT2 B3GNT7 B4GALT6 B4GALT7 BACE1 BAIAP3 BARD1 BBOF1 BBX BCAS1 BCAS4 BCL7A BDH2 BECN1 BHLHE41 BIN1 BIRC7 BLK BLM BMF BORCS8 BSPRY BTBD9 BTN2A2 BTNL9 C11orf21 C15orf40 C17orf107 C19orf33 C1GALT1 C1QA C1QTNF6 C1orf105 C21orf91 C2CD2L C2orf15 C3 C3orf62 C4BPB C6orf120 C6orf163 C9orf72 CA1 CA8 CACNG8 CALCOCO2 CALHM6 CAMK4 CAMKK2 CAMKMT CAND2 CAPG CARD19 CASP7 CAT CATSPER2 CAV2 CAVIN3 CBR3 CBR4 CCDC15 CCDC170 CCDC66 CCDC68 CCDC85C CCDC9 CCL23 CCL3L3 CCN2 CCR10 CCR3 CCT2 CD101 CD200R1L CD22 CD244 CD300C CD300LF CD302 CD59 CD6 CD84 CD96 CDC23 CDC42 CDCA7L CDK10 CDK15 CDK2AP1 CDKN2B CEACAM4 CEBPZ CELA1 CELSR1 CENPC CENPK CENPU CENPV CEP126 CEP15 CEP152 CEP170B CEP250 CEP76 CERK CERS5 CFAP418 CFAP97D2 CFL2 CHMP4C CHRFAM7A CHRNE CHST11 CHST3 CIB2 CIPC CISD2 CLEC1B CLEC2D CLEC4C CLEC4G CLN8 CLSTN3 CLYBL CMC1 CMKLR1 CMTM3 CNDP2 CNGA1 CNNM4 COA1 COG1 COG6 COIL COL11A2 COL1A2 COL4A2 COL6A1 COL9A3 COLGALT2 COMMD10 COMP COQ7 CORO2A COX16 COX19 CPAP CPEB4 CPNE7 CR1 CRAMP1 CREBRF CREM CRISPLD2 CRLS1 CRPPA CRYBG1 CSGALNACT1 CSTB CTC1 CTH CTSC CTSH CTSS CUTA CXCL16 CYB561D1 CYB5B CYB5R2 CYB5R3 CYBRD1 CYFIP2 CYP2D6 CYP4F12 CYP4F3 CYTH3 CYTIP DAP DAPK1 DBNDD1 DCBLD1 DCHS1 DCPH1 DDRGK1 DDTL DDX19A DDX23 DDX52 DDX55 DECR2 DEF8 DEK DELE1 DENND10 DENND2D DEXI DGLUCY DHCR24 DHRS1 DHRS9 DHX33 DHX34 DHX57 DIP2C DIS3L DISP2 DKK2 DKK3 DMRTC2 DMWD DNAI2 DNAJB5 DNAJC18 DNASE1L3 DOCK10 DPH3 DPPA4 DPY19L1 DPYD DRICH1 DSTYK DTNB DTNBP1 DTX4 DUSP16 DUSP18 DYNLT2B E2F3 EBLN2 ECI2 EEF1AKMT2 EFCAB5 EFHC1 EHHADH EIF2A EIF2AK4 ELL EMC1 EML4 EMSY ENGASE ENPP4 ENTPD1 EOGT EP300 EPDR1 EPHB1 ERCC3 EREG ERI1 ERMAP ERO1A ERV3-1 ESD ETV6 EVI2A EXOC3 EXOSC7 EXT2 F11R FAAH FADS1 FAM107B FAM120B FAM171A1 FAM177A1 FAM20B FAM221A FAM241A FANCA FBLL1 FBLN5 FBN2 FBXL17 FBXL3 FBXO45 FCGR2B FCRLB FDX1 FEM1B FES FEZ2 FFAR1 FHIP1A FIGNL1 FKBP15 FLYWCH1 FLYWCH2 FMNL3 FNBP4 FOXN2 FPGT-TNNI3K FPR1 FSIP2 FXYD2 FZD3 GALK2 GALNT10 GALNT15 GALT GAS1 GAS2L3 GAS7 GBA2 GCAT GCDH GCNT2 GCNT4 GDAP2 GDPD1 GDPD3 GEN1 GGNBP2 GIMAP8 GK5 GLB1L GLMP GLO1 GLP1R GLRX5 GLUL GNA11 GNA12 GNG2 GNMT GNPTAB GOLGA6L4 GOLIM4 GOLM1 GORAB GPBP1 GPCPD1 GPD2 GPR161 GPR180 GPR19 GPR63 GPSM2 GPX4 GRAMD1A GRAMD1B GRAMD1C GRB2 GREM2 GSDMA GSDME GSTK1 GSTM2 GTF2H2 GTF2H5 GTPBP8 GULP1 HACD4 HAS1 HASPIN HCAR2 HCAR3 HDHD3 HEBP1 HELLS HELZ2 HEMK2 HHLA2 HIKESHI HINFP HINT1 HK2 HLA-A HLA-DOA HLA-DOB HLA-DPB1 HLA-DQB2 HLA-E HLCS HMGN3 HMGN4 HMMR HOXB6 HPCAL4 HPD HPGD HPS5 HSBP1L1 HSD17B13 HSD17B7 HSD3B7 HSDL1 HSF2 HSPB1 HSPBAP1 HYLS1 ICMT IER5 IFNAR1 IGFBP2 IGSF11 IKBIP IL11RA IL12RB2 IL18R1 IL19 IL33R IMMP2L IMPA1 ING1 INHBB INSIG2 INTS4 INVS IQCN IQGAP1 IQSEC1 IRAG1 IRAK1BP1 IRGQ ITGA1 ITGA2 ITGAD ITGAL ITIH4 ITPA ITPR3 ITSN1 IVNS1ABP JADE1 JAKMIP2 JMJD8 JPT2 JRK KALRN KCNAB2 KCNN4 KDM4C KDSR KIAA0753 KIF26A KIF5B KLF2 KLHDC4 KLHL6 KLHL9 KRABD5 KRT10 KRT2 KRT23 KSR1 L1TD1 LAMA5 LAMC1 LAMC2 LAMP1 LARP1B LATS1 LATS2 LBH LCE5A LCMT2 LCP2 LDAH LGALS8 LIG3 LINC02798 LLGL2 LNPK LOC124902694 LONP2 LPAR1 LPAR3 LPIN1 LRP12 LRRC27 LRRC28 LRRC32 LRRC69 LRRC8B LRRCC1 LTA4H LTBR LURAP1 LXN LY6G5C LY6K LY75 LYNX1 LYRM7 LYRM9 LZTS1 M6PR MAGEF1 MAGOHB MAML2 MAN2C1 MAP2K2 MAP2K5 MAP3K13 MAP3K14 MAP3K20 MAP3K5 MAP7 MAPK1IP1L MAPKBP1 MARCO MARK3 MASTL MCF2L2 MCM3AP MDM2 MEAF6 MEAK7 MED16 MED22 MED7 MEI1 METTL25 METTL27 METTL6 MFGE8 MICA MICB MICU3 MINK1 MKLN1 MKNK1 MKNK2 MMAB MOCS1 MOGAT3 MON1B MORN4 MPI MPO MPP7 MPPED2 MPZL2 MRFAP1L2 MRM1 MRPL1 MRPL13 MRPL14 MRPL35 MS4A6A MSANTD3 MSH6 MSRA MT1E MT2A MTFR1 MTHFS MTHFSD MTMR6 MTNAP1 MTRR MTUS1 MUC1 MUTYH MVB12B MVD MX2 MYBPC3 MYBPH MYO16 MYO7A MYOF N4BP2 NAA16 NAPG NARS1 NCKIPSD NCLN NCOA3 NCOA6 NCOA7 NDC80 NDE1 NDFIP1 NDN NDUFA10 NDUFA3 NDUFAF1 NDUFAF5 NDUFAF8 NDUFC2 NDUFS2 NEDD4L NEIL2 NELFA NELFCD NEO1 NFAM1 NFX1 NIPAL4 NIPSNAP3A NIPSNAP3B NKAPL NKX3-1 NLN NMB NME2 NMI NOD2 NOL12 NOL8 NOM1 NOP16 NOP53 NPDC1 NR1D1 NRIP1 NRP1 NSFL1C NT5DC2 NUDT16 NUDT7 NUP107 NUP50 NVL NYAP2 OAS3 OAZ2 OBI1 OGFOD3 OGFR OLIG1 OPN3 OPRL1 OR52K1 ORAI2 OSBPL11 OSBPL8 OSER1 OSGIN2 OSTM1 OTUD6B OXLD1 P2RX7 PAFAH1B2 PAG1 PAK2 PAPSS1 PAPSS2 PAQR8 PARD6G PARP1 PARP8 PARVB PCM1 PCMTD1 PCNT PDCD1LG2 PDGFA PDZD8 PEAK1 PEBP1 PEG10 PEX11A PEX12 PFKP PGAM1 PGGT1B PGM1 PGM2L1 PGPEP1 PGS1 PHF13 PHF19 PHF20L1 PHGDH PHLDA2 PHOSPHO2 PIAS2 PIEZO1 PIGO PIK3C2B PINK1 PITRM1 PJA2 PKIB PKP4 PLAC8 PLBD1 PLCB2 PLCL1 PLCL2 PLEKHA5 PLEKHG3 PLGLB1 PLTP PMM1 PNMA8B PNO1 PNPLA3 POC5 POGLUT3 POLE4 POLR1B POLR2E POLR3G POLR3K POPDC2 POU2F3 POU6F1 PPA2 PPHLN1 PPIL2 PPM1N PPP1R14B PPP1R17 PPP2R1B PPP2R2D PPP2R3C PPP2R5A PPP3CA PPP4R4 PPP6R2 PPT1 PPTC7 PRKAG2 PRKCI PRKD1 PRKD3 PRLR PROCR PRORP PRPSAP2 PRR29 PRRC2A PRSS16 PSMA6 PSMB11 PTGR1 PTGR2 PTPRN2 PTTG1IP PUS10 PUS3 PYROXD1 PYROXD2 QTGAL RAB24 RAB33B RAB38 RABAC1 RABGAP1L RAD23B RAD9B RALGPS1 RAMP1 RAPGEF1 RAPGEF2 RAPGEFL1 RASGEF1A RASGEF1B RASGRP1 RBBP5 RBM11 RBM44 RBMS1 RDX REPIN1 RFT1 RFWD3 RGL4 RGMB RGS17 RHOT2 RHOU RIC3 RIOK2 RIT1 RMDN1 RMI2 RMND1 RMP64 RNASE1 RNASE6 RNASEH2C RNF14 RNF144B RNF212 RNMT ROBO3 RPA1 RPA2 RPAIN RPL22L1 RPL9 RPN1 RPS18 RRP15 RSPH14 RUFY1 RWDD1 RWDD2B RYBP S100A11 S100A14 S100B S100P SACM1L SALL4 SAMD4A SAMM50 SAP30BP SAP30L SARS2 SASH1 SAV1 SCAMP1 SCCPDH SCGB3A2 SCML4 SCOC SCRN1 SDCBP2 SDHC SEC16A SEC23B SEC61A2 SECISBP2L SELENOF SELL SEMA3C SEMA4D SERINC1 SERPINC1 SERPINH1 SF3A3 SFMBT2 SFT2D1 SFTPB SFXN1 SFXN2 SGCB SGSH SGSM1 SH3BP5 SIDT1 SIDT2 SIGLEC7 SIGLEC9 SIGMAR1 SIRPB2 SIRT2 SIX4 SKAP2 SKOR2 SLA SLAIN2 SLAMF1 SLC11A2 SLC14A1 SLC16A4 SLC22A16 SLC24A4 SLC25A16 SLC25A21 SLC25A26 SLC25A28 SLC25A46 SLC26A5 SLC31A2 SLC35F3 SLC39A4 SLC43A2 SLC44A2 SLC45A4 SLC48A1 SLC51A SLC5A3 SLC60A2 SLC61A1 SLC67A1 SLC67A2 SLC68A1 SLC6A16 SLC71A2 SLC7A1 SLC9A9 SLCO4C1 SLFN11 SLIT1 SLU7 SMCO4 SMG7 SMIM10L1 SMIM19 SNAPC1 SNAPC5 SNED1 SNRNP25 SNTB1 SNX18 SNX19 SNX22 SNX7 SOAT1 SOBP SON SP140L SP4 SPAG7 SPATA2L SPDYC SPINT2 SPIRE2 SPMAP2L SPN SPON2 SPSB1 SPTLC1 SRGAP2C SRP72 SRSF8 SSH2 SSR1 SSTR2 SSTR3 ST3GAL1 ST3GAL5 ST6GALNAC3 STAMBPL1 STEAP3 STIMATE STK11 STMN3 STOM STRIT1 STRN3 STX8 STXBP6 SUGT1 SUMF2 SUPT5H SURF1 SVIL SYNE3 SYNJ2 TADA1 TAF13 TAFA2 TAMM41 TANC1 TANK TAP2 TAPT1 TARS1 TAS2R31 TATDN2 TAX1BP3 TBC1D1 TBC1D12 TBC1D4 TBL2 TC2N TCAF1 TDG TEX101 TFB1M TFRC TGOLN2 THAP5 THAP8 THBS1 THOC3 THUMPD1 TIAM1 TIAM2 TIMM10B TJP1 TJP3 TLR1 TMCC3 TMED6 TMED8 TMED9 TMEM126B TMEM163 TMEM171 TMEM18 TMEM245 TMEM252 TMEM38B TMEM51 TMEM63C TMEM70 TMEM9B TMPRSS3 TNFSF8 TOMM40L TOR3A TPD52 TPMT TPSAB1 TRA2B TRAP1 TRAPPC2L TRIB3 TRIM2 TRIM25 TRIM27 TRIM35 TRIM37 TRIM38 TRIM5 TRIM68 TRIT1 TRMT10B TRNT1 TRPC3 TRPC4AP TRPM2 TSC22D1 TSEN2 TSEN54 TSPAN33 TSPO TSTD1 TTC12 TTC21A TTC21B TTC39B TTC7B TTC9C TUBGCP2 TULP4 TXLNB UBE2F UBE2Q2 UBTD2 UBXN2A UCHL1 UFSP1 UFSP2 UHMK1 UMPS UNC45B UPF3A UQCC1 UQCC6 USP10 USP3 USP40 USP48 UTP4 VARS2 VASP VIPR2 VKORC1L1 VPS53 VRK2 WASHC3 WBP1L WDR1 WDR11 WDR18 WDR25 WDR45B WDR5B WDSUB1 WFDC3 WIPI1 WNK1 XCL1 XKR3 XKR6 XXYLT1 YAF2 YPEL4 YTHDC2 YWHAG YWHAH ZBTB38 ZC3H13 ZC3H7A ZCCHC7 ZDHHC2 ZDHHC20 ZDHHC5 ZDHHC7 ZFAND1 ZFP28 ZNF155 ZNF197 ZNF208 ZNF239 ZNF260 ZNF268 ZNF281 ZNF283 ZNF318 ZNF337 ZNF365 ZNF396 ZNF44 ZNF461 ZNF468 ZNF492 ZNF501 ZNF514 ZNF516 ZNF517 ZNF543 ZNF554 ZNF557 ZNF566 ZNF575 ZNF589 ZNF593 ZNF595 ZNF600 ZNF689 ZNF707 ZNF708 ZNF713 ZNF714 ZNF737 ZNF749 ZNF785 ZNF804A ZP3 ZSCAN18 ZSWIM7 ZYG11B

Column: pgen.1011599.s011.xlsx-Table_E-Unnamed_2
Genes (1221): A4GALT AASDH ABCC4 ABHD13 ABHD17C ABHD6 ABRACL ABRAXAS1 ACAP1 ACAT1 ACAT2 ACOT2 ACP6 ACTR1B ACTR3 ACYP2 ADAM10 ADAM15 ADAMTS1 ADD2 ADGRE1 ADGRG3 ADHFE1 ADO ADPGK ADPRH ADTRP AFAP1 AFF3 AFG2A AGAP4 AGBL4 AGMO AIF1L AIG1 AK1 AK9 AKAP10 AKIRIN1 ALAS1 ALDH9A1 ALG10B ALG1L2 ALOX5AP ALPK2 ALS2 AMPD3 ANGPTL6 ANKLE1 ANKLE2 ANKRD1 ANKRD16 ANKRD18B ANKRD26 ANKRD36C ANKRD55 ANP32E ANXA2R ANXA3 ANXA5 AOPEP AP1S3 AP3B1 AP3S1 AP5B1 APOBEC3H APOL4 APPL2 APRT ARHGAP11A ARHGAP21 ARHGAP27 ARHGAP5 ARHGEF40 ARK2N ARL17A ARRDC5 ARSA ARSG ASB15 ASCC1 ASNSD1 ATAD2B ATF4 ATF6 ATG10 ATP10A ATP13A1 ATP1B1 ATP1B2 ATP5IF1 ATP5MC3 ATP5MJ ATP6V1E2 ATP8B2 ATXN1 ATXN3 B3GNT2 B3GNT7 B4GALT6 B4GALT7 BACE1 BAIAP3 BARD1 BBOF1 BBX BCAS1 BCAS4 BCL7A BDH2 BECN1 BHLHE41 BIN1 BIRC7 BLK BLM BMF BORCS8 BSPRY BTBD9 BTN2A2 BTNL9 C11orf21 C15orf40 C17orf107 C19orf33 C1GALT1 C1QA C1QTNF6 C1orf105 C21orf91 C2CD2L C2orf15 C3 C3orf62 C4BPB C6orf120 C6orf163 C9orf72 CA1 CA8 CACNG8 CALCOCO2 CALHM6 CAMK4 CAMKK2 CAMKMT CAND2 CAPG CARD19 CASP7 CAT CATSPER2 CAV2 CAVIN3 CBR3 CBR4 CCDC15 CCDC170 CCDC66 CCDC68 CCDC85C CCDC9 CCL23 CCL3L3 CCN2 CCR10 CCR3 CCT2 CD101 CD200R1L CD22 CD244 CD300C CD300LF CD302 CD59 CD6 CD84 CD96 CDC23 CDC42 CDCA7L CDK10 CDK15 CDK2AP1 CDKN2B CEACAM4 CEBPZ CELA1 CELSR1 CENPC CENPK CENPU CENPV CEP126 CEP15 CEP152 CEP170B CEP250 CEP76 CERK CERS5 CFAP418 CFAP97D2 CFL2 CHMP4C CHRFAM7A CHRNE CHST11 CHST3 CIB2 CIPC CISD2 CLEC1B CLEC2D CLEC4C CLEC4G CLN8 CLSTN3 CLYBL CMC1 CMKLR1 CMTM3 CNDP2 CNGA1 CNNM4 COA1 COG1 COG6 COIL COL11A2 COL1A2 COL4A2 COL6A1 COL9A3 COLGALT2 COMMD10 COMP COQ7 CORO2A COX16 COX19 CPAP CPEB4 CPNE7 CR1 CRAMP1 CREBRF CREM CRISPLD2 CRLS1 CRPPA CRYBG1 CSGALNACT1 CSTB CTC1 CTH CTSC CTSH CTSS CUTA CXCL16 CYB561D1 CYB5B CYB5R2 CYB5R3 CYBRD1 CYFIP2 CYP2D6 CYP4F12 CYP4F3 CYTH3 CYTIP DAP DAPK1 DBNDD1 DCBLD1 DCHS1 DCPH1 DDRGK1 DDTL DDX19A DDX23 DDX52 DDX55 DECR2 DEF8 DEK DELE1 DENND10 DENND2D DEXI DGLUCY DHCR24 DHRS1 DHRS9 DHX33 DHX34 DHX57 DIP2C DIS3L DISP2 DKK2 DKK3 DMRTC2 DMWD DNAI2 DNAJB5 DNAJC18 DNASE1L3 DOCK10 DPH3 DPPA4 DPY19L1 DPYD DRICH1 DSTYK DTNB DTNBP1 DTX4 DUSP16 DUSP18 DYNLT2B E2F3 EBLN2 ECI2 EEF1AKMT2 EFCAB5 EFHC1 EHHADH EIF2A EIF2AK4 ELL EMC1 EML4 EMSY ENGASE ENPP4 ENTPD1 EOGT EP300 EPDR1 EPHB1 ERCC3 EREG ERI1 ERMAP ERO1A ERV3-1 ESD ETV6 EVI2A EXOC3 EXOSC7 EXT2 F11R FAAH FADS1 FAM107B FAM120B FAM171A1 FAM177A1 FAM20B FAM221A FAM241A FANCA FBLL1 FBLN5 FBN2 FBXL17 FBXL3 FBXO45 FCGR2B FCRLB FDX1 FEM1B FES FEZ2 FFAR1 FHIP1A FIGNL1 FKBP15 FLYWCH1 FLYWCH2 FMNL3 FNBP4 FOXN2 FPGT-TNNI3K FPR1 FSIP2 FXYD2 FZD3 GALK2 GALNT10 GALNT15 GALT GAS1 GAS2L3 GAS7 GBA2 GCAT GCDH GCNT2 GCNT4 GDAP2 GDPD1 GDPD3 GEN1 GGNBP2 GIMAP8 GK5 GLB1L GLMP GLO1 GLP1R GLRX5 GLUL GNA11 GNA12 GNG2 GNMT GNPTAB GOLGA6L4 GOLIM4 GOLM1 GORAB GPBP1 GPCPD1 GPD2 GPR161 GPR180 GPR19 GPR63 GPSM2 GPX4 GRAMD1A GRAMD1B GRAMD1C GRB2 GREM2 GSDMA GSDME GSTK1 GSTM2 GTF2H2 GTF2H5 GTPBP8 GULP1 HACD4 HAS1 HASPIN HCAR2 HCAR3 HDHD3 HEBP1 HELLS HELZ2 HEMK2 HHLA2 HIKESHI HINFP HINT1 HK2 HLA-A HLA-DOA HLA-DOB HLA-DPB1 HLA-DQB2 HLA-E HLCS HMGN3 HMGN4 HMMR HOXB6 HPCAL4 HPD HPGD HPS5 HSBP1L1 HSD17B13 HSD17B7 HSD3B7 HSDL1 HSF2 HSPB1 HSPBAP1 HYLS1 ICMT IER5 IFNAR1 IGFBP2 IGSF11 IKBIP IL11RA IL12RB2 IL18R1 IL19 IL33R IMMP2L IMPA1 ING1 INHBB INSIG2 INTS4 INVS IQCN IQGAP1 IQSEC1 IRAG1 IRAK1BP1 IRGQ ITGA1 ITGA2 ITGAD ITGAL ITIH4 ITPA ITPR3 ITSN1 IVNS1ABP JADE1 JAKMIP2 JMJD8 JPT2 JRK KALRN KCNAB2 KCNN4 KDM4C KDSR KIAA0753 KIF26A KIF5B KLF2 KLHDC4 KLHL6 KLHL9 KRABD5 KRT10 KRT2 KRT23 KSR1 L1TD1 LAMA5 LAMC1 LAMC2 LAMP1 LARP1B LATS1 LATS2 LBH LCE5A LCMT2 LCP2 LDAH LGALS8 LIG3 LINC02798 LLGL2 LNPK LONP2 LPAR1 LPAR3 LPIN1 LRP12 LRRC27 LRRC28 LRRC32 LRRC69 LRRC8B LRRCC1 LTA4H LTBR LURAP1 LXN LY6G5C LY6K LY75 LYNX1 LYRM7 LYRM9 LZTS1 M6PR MAGEF1 MAGOHB MAML2 MAN2C1 MAP2K2 MAP2K5 MAP3K13 MAP3K14 MAP3K20 MAP3K5 MAP7 MAPK1IP1L MAPKBP1 MARCO MARK3 MASTL MCF2L2 MCM3AP MDM2 MEAF6 MEAK7 MED16 MED22 MED7 MEI1 METTL25 METTL27 METTL6 MFGE8 MICA MICB MICU3 MINK1 MKLN1 MKNK1 MKNK2 MMAB MOCS1 MOGAT3 MON1B MORN4 MPI MPO MPP7 MPPED2 MPZL2 MRM1 MRPL1 MRPL13 MRPL14 MRPL35 MS4A6A MSANTD3 MSH6 MSRA MT1E MT2A MTFR1 MTHFS MTHFSD MTMR6 MTNAP1 MTRR MTUS1 MUC1 MUTYH MVB12B MVD MX2 MYBPC3 MYBPH MYO16 MYO7A MYOF N4BP2 NAA16 NAPG NARS1 NBL1 NCKIPSD NCLN NCOA3 NCOA6 NCOA7 NDC80 NDE1 NDFIP1 NDN NDUFA10 NDUFA3 NDUFAF1 NDUFAF5 NDUFAF8 NDUFC2 NDUFS2 NEDD4L NEIL2 NELFA NELFCD NEO1 NFAM1 NFX1 NIPAL4 NIPSNAP3A NIPSNAP3B NKAPL NKX3-1 NLN NMB NME2 NMI NOD2 NOL12 NOL8 NOM1 NOP16 NOP53 NPDC1 NR1D1 NRIP1 NRP1 NSFL1C NT5DC2 NUDT16 NUDT7 NUP107 NUP50 NVL NYAP2 OAS3 OAZ2 OBI1 OGFOD3 OGFR OLIG1 OPN3 OPRL1 OR52K1 ORAI2 OSBPL11 OSBPL8 OSER1 OSGIN2 OSTM1 OTUD6B OXLD1 P2RX7 PAFAH1B2 PAG1 PAK2 PAPSS1 PAPSS2 PAQR8 PARD6G PARP1 PARP8 PARVB PCM1 PCMTD1 PCNT PDCD1LG2 PDGFA PDZD8 PEAK1 PEBP1 PEG10 PEX11A PEX12 PFKP PGAM1 PGGT1B PGM1 PGM2L1 PGPEP1 PGS1 PHF13 PHF19 PHF20L1 PHGDH PHLDA2 PHOSPHO2 PIAS2 PIEZO1 PIGO PIK3C2B PINK1 PITRM1 PJA2 PKIB PKP4 PLAC8 PLBD1 PLCB2 PLCL1 PLCL2 PLEKHA5 PLEKHG3 PLGLB1 PLTP PMM1 PNMA8B PNO1 PNPLA3 POC5 POGLUT3 POLE4 POLR1B POLR2E POLR2J3 POLR3G POLR3K POPDC2 POU2F3 POU6F1 PPA2 PPHLN1 PPIL2 PPM1N PPP1R14B PPP1R17 PPP2R1B PPP2R2D PPP2R3C PPP2R5A PPP3CA PPP4R4 PPP6R2 PPT1 PPTC7 PRKAG2 PRKCI PRKD1 PRKD3 PRLR PROCR PRORP PRPSAP2 PRR29 PRRC2A PRSS16 PSMA6 PSMB11 PTGR1 PTGR2 PTPRN2 PTTG1IP PUS10 PUS3 PYROXD1 PYROXD2 QTGAL RAB24 RAB33B RAB38 RABAC1 RABGAP1L RAD23B RAD9B RALGPS1 RAMP1 RAPGEF1 RAPGEF2 RAPGEFL1 RASGEF1A RASGEF1B RASGRP1 RBBP5 RBM11 RBM44 RBMS1 RDX REPIN1 RFT1 RFWD3 RGL4 RGMB RGS17 RHOT2 RHOU RIC3 RIOK2 RIT1 RMDN1 RMI2 RMND1 RMP64 RNASE1 RNASE6 RNASEH2C RNF14 RNF144B RNF212 RNMT ROBO3 RPA1 RPA2 RPAIN RPL22L1 RPL9 RPN1 RPS18 RRP15 RSPH14 RUFY1 RWDD1 RWDD2B RYBP S100A11 S100A14 S100B S100P SACM1L SALL4 SAMD4A SAMM50 SAP30BP SAP30L SARS2 SASH1 SAV1 SCAMP1 SCCPDH SCGB3A2 SCML4 SCOC SCRN1 SDCBP2 SDHC SEC16A SEC23B SEC61A2 SECISBP2L SELENOF SELL SEMA3C SEMA4D SERINC1 SERPINC1 SERPINH1 SF3A3 SFMBT2 SFT2D1 SFTPB SFXN1 SFXN2 SGCB SGSH SGSM1 SH3BP5 SIDT1 SIDT2 SIGLEC5 SIGLEC7 SIGLEC9 SIGMAR1 SIRPB2 SIRT2 SIX4 SKAP2 SKOR2 SLA SLAIN2 SLAMF1 SLC11A2 SLC14A1 SLC16A4 SLC22A16 SLC24A4 SLC25A16 SLC25A21 SLC25A26 SLC25A28 SLC25A46 SLC26A5 SLC31A2 SLC35F3 SLC39A4 SLC43A2 SLC44A2 SLC45A4 SLC48A1 SLC51A SLC5A3 SLC60A2 SLC61A1 SLC67A1 SLC67A2 SLC68A1 SLC6A16 SLC71A2 SLC7A1 SLC9A9 SLCO4C1 SLFN11 SLIT1 SLU7 SMCO4 SMG7 SMIM10L1 SMIM19 SNAPC1 SNAPC5 SNED1 SNRNP25 SNTB1 SNX18 SNX19 SNX22 SNX7 SOAT1 SOBP SON SP140L SP4 SPAG7 SPATA2L SPDYC SPINT2 SPIRE2 SPMAP2L SPN SPON2 SPSB1 SPTLC1 SRGAP2C SRP72 SRSF8 SSH2 SSR1 SSTR2 SSTR3 ST3GAL1 ST3GAL5 ST6GALNAC3 STAMBPL1 STEAP3 STIMATE STK11 STMN3 STOM STRIT1 STRN3 STX8 STXBP6 SUGT1 SUMF2 SUPT5H SURF1 SVIL SYNE3 SYNJ2 TADA1 TAF13 TAFA2 TAMM41 TANC1 TANK TAP2 TAPT1 TARS1 TAS2R31 TATDN2 TAX1BP3 TBC1D1 TBC1D12 TBC1D4 TBL2 TC2N TCAF1 TDG TEX101 TFB1M TFRC TGOLN2 THAP5 THAP8 THBS1 THOC3 THUMPD1 TIAM1 TIAM2 TIMM10B TJP1 TJP3 TLR1 TMCC3 TMED6 TMED8 TMED9 TMEM126B TMEM163 TMEM171 TMEM18 TMEM245 TMEM252 TMEM38B TMEM51 TMEM63C TMEM70 TMEM9B TMPRSS3 TNFSF8 TOMM40L TOR3A TPD52 TPMT TPSAB1 TRA2B TRAP1 TRAPPC2L TRIB3 TRIM2 TRIM25 TRIM27 TRIM35 TRIM37 TRIM38 TRIM5 TRIM68 TRIT1 TRMT10B TRNT1 TRPC3 TRPC4AP TRPM2 TSC22D1 TSEN2 TSEN54 TSPAN33 TSPO TSTD1 TTC12 TTC21A TTC21B TTC39B TTC7B TTC9C TUBGCP2 TULP4 TXLNB UBE2F UBE2Q2 UBTD2 UBXN2A UCHL1 UFSP1 UFSP2 UHMK1 UMPS UNC45B UPF3A UQCC1 UQCC6 USP10 USP3 USP40 USP48 UTP4 VARS2 VASP VIPR2 VKORC1L1 VPS53 VRK2 WASHC3 WBP1L WDR1 WDR11 WDR18 WDR25 WDR45B WDR5B WDSUB1 WFDC3 WIPI1 WNK1 XCL1 XKR3 XKR6 XXYLT1 YAF2 YPEL4 YTHDC2 YWHAG YWHAH ZBTB38 ZC3H13 ZC3H7A ZCCHC7 ZDHHC2 ZDHHC20 ZDHHC5 ZDHHC7 ZFAND1 ZFP28 ZNF155 ZNF197 ZNF208 ZNF239 ZNF260 ZNF268 ZNF281 ZNF283 ZNF318 ZNF337 ZNF365 ZNF396 ZNF44 ZNF461 ZNF468 ZNF492 ZNF501 ZNF514 ZNF516 ZNF517 ZNF543 ZNF554 ZNF557 ZNF566 ZNF575 ZNF589 ZNF593 ZNF595 ZNF600 ZNF689 ZNF707 ZNF708 ZNF713 ZNF714 ZNF737 ZNF749 ZNF785 ZNF804A ZP3 ZSCAN18 ZSWIM7 ZYG11B

Column: pgen.1011599.s011.xlsx-Table_F-Supplementary_Table_F_shared-conditions_reQTLs
Genes (61): ADGRE1 AGBL3 ALDH3A2 ARL5B ATF1 BARD1 C19orf12 C2CD4A C2CD4B C6orf120 CCDC9 CCL3L3 CCL4L2 CCNY CITED4 COQ2 CTSC DNAAF1 DNAJC18 EIF2A EP300 FBXO38 GPR84 H2BC11 HMCN1 HSDL1 INAFM1 IVNS1ABP LOC124902694 MMP24OS NEU4 NSUN6 NT5DC2 NXN OAS1 OAS3 P2RY2 PLAC8 PLEKHH1 POLR1E PROB1 PSMB11 PTPRN2 RAB38 RPS16 SEPHS2 SERPINC1 SH3PXD2B SLC67A1 SPATA24 SPINK13 SPN SYCE3 TMEM140 TMEM229B TMEM245 TRIM37 UBTD2 UNC5C ZC3H12C ZNF385A

Column: pgen.1011599.s011.xlsx-Table_F-Unnamed_3
Genes (60): ADGRE1 AGBL3 ALDH3A2 ARL5B ATF1 BARD1 C19orf12 C2CD4A C2CD4B C6orf120 CCDC9 CCL3L3 CCL4L2 CCNY CITED4 COQ2 CTSC DNAAF1 DNAJC18 EIF2A EP300 FBXO38 GPR84 H2BC11 HMCN1 HSDL1 INAFM1 IVNS1ABP MMP24OS NEU4 NSUN6 NT5DC2 NXN OAS1 OAS3 P2RY2 PLAC8 PLEKHH1 POLR1E PROB1 PSMB11 PTPRN2 RAB38 RPS16 SEPHS2 SERPINC1 SH3PXD2B SLC67A1 SPATA24 SPINK13 SPN SYCE3 TMEM140 TMEM229B TMEM245 TRIM37 UBTD2 UNC5C ZC3H12C ZNF385A

Column: pgen.1011599.s011.xlsx-Table_G-Supplementary_Table_G_DAP-EAP_correlations_about_IBD_summary_statistics_from_Nat_Genet_2017_49_2_256-61; pgen.1011599.s011.xlsx-Table_G-Unnamed_8
Genes (56): ADCY7 ANKRD55 ARNT B4GALT3 BRD7 C3orf62 CCDC88B CD244 CD48 CISD1 CLN3 CTSS CTSW CXCL5 DAP DR1 DUSP12 EDN3 ELF1 ERAP2 F11R FADS1 FCGR2A FCGR3A FCGR3B FCRLB GATD3 GNA12 GSDMB HLA-DRB1 HORMAD1 HSPA6 IFNAR2 IRF5 IRF6 ITLN1 ITLN2 LY9 MPZ ORMDL3 PLCL1 RASA2 RFT1 RNASET2 SLC22A5 SLC27A3 SMURF1 SP140 SULT1A2 TMED5 TNFRSF14 TPPP TRAPPC10 TUFM UHMK1 ZFP90

Column: pgen.1011599.s011.xlsx-Table_H-Supplementary_Table_H_DAP-EAP_correlations_about_RA_summary_statistics_from_Nat_Genet_2022_54_11_1640-51; pgen.1011599.s011.xlsx-Table_H-Unnamed_8
Genes (14): ANKRD55 CDK6 DAP FADS1 FADS2 FAM167A IL12RB2 ORMDL3 PHETA1 PHF19 PLCL1 TSPAN3 TTC34 UBE2L3

Column: pgen.1011599.s011.xlsx-Table_I-Supplementary_Table_I_DAP-EAP_correlations_about_COVID-19_summary_statistics_from_Nature_2023_621_7977_E7-E26; pgen.1011599.s011.xlsx-Table_I-Unnamed_8
Genes (5): CA8 IFNAR2 OAS1 ORMDL3 RAB2A
